Paper: PMC12480003
Source: Rummagene, which extracts columns of genes from supplementary tables. Genes are given as human symbols even where the study used another organism, and not in the table's order.

Column: 41598_2025_18253_MOESM2_ESM.xlsx-Sheet1-734_EGCG-related_targets
Genes (732): MAPK14, CHRM2, ALPL, CSN3, SERPINB2, SCUBE2, WNT1, NUCKS1, CASP1, DNM1, EGF, NR1I3, BCL2A1, F2R, LRP1, SYNJ1, IL1B, MYCN, MAPT, TCF7L2, MAPK9, DDR1, SLC5A1, S1PR2, PPARG, BAD, NOTCH1, MMP7, MYC, HTR6, AHSA1, EDNRA, RDX, SLCO2B1, CDKN2A, MMP8, RPS6KA5, BRAF, SKP2, IL2, MMP9, SRF, SFRP1, MYL12B, GSTP1, RPS6KA1, PARP1, LYN, HDC, CA7, TNF, HNF4A, TNNT2, FASN, CDKN1C, DHFR2, HTT, HIP1, LCN2, HBG2, MAOB, MMP14, ELK1, HSPA1L, FN1, KDM4E, UGT8, A4GALT, IRS1, ENDOG, SMAD4, FGFR1, MDM2, BCL2, AIFM1, GLUD1, GGT1, F11, TYMS, DCXR, POLB, VWF, NFKBIA, TERT, ABCC2, CXCL1, NOX4, CCND2, OGDH, CHRM5, FCER1A, MSBP1, SLCO1B3, GSR, PTEN, MAD1L1, ITIH4, HSD17B2, TXNRD1, PTPN3, ADRA2C, ABCC1, SLC2A4, POR, CDK1, PDGFRB, ARHGAP35, TFPI2, HDAC3, KCNH2, RIPK2, INHA, APOA1, MAPK10, ITGAM, HSPA4, TLR9, ESRRB, TFF1, FGF10, MMP3, BBC3, HSD17B3, CHRNA7, KLK3, BLZF1, MITF, ACE, RARG, ELAVL1, TGFA, IFNG, LOX, ITGA5, DPEP1, PTGS2, MMP1, CYP1A2, SLC19A1, FOSL1, MAP2K6, PTGFR, JAG1, IL6, RLN2, CCDC152, CA1, OXA1L, CXCR2, SNCG, G6PC1, SP7, UCN2, PLA2G10, CCNA2, IL4, ANO6, SIRT3, MAPK8, VTN, PGR, MELK, LIPE, CSN1S1, BGLAP, AKR1B1, PTK2, SLC37A4, CDKN2C, RGS10, PRNP, PLA2G5, IAPP, ATG4C, TOP2A, TNFSF10, TP73, CASP7, CSNK2A2, UCP3, DNMT1, IL1R1, CREB1, BAX, DUSP19, EDN1, FOSL2, IL18, PLD2, IL10, APC, HMGA1, TRAF3, MUC5AC, DHFR, FOXO3, GABRA1, YAP1, AMPH, CTDSP1, SHBG, EEF1A1, TDP1, EIF4A1, B4GALT6, MAP3K14, ANO1, CYP2B6, TAS2R5, CASP3, SRD5A1, TNNC1, CA13, CSN2, MMP2, IGFBP3, DNMT3A, IL6ST, MTTP, PDK1, VASP, RBP4, CTSG, IKBKB, PRKCG, INTS2, CA12, CARD10, EIF2S1, AGT, OPRM1, SLC9A2, KRT1, PTPA, DES, CACNA1H, AR, IGFBP5, ITGB1, CGAS, ATF4, APOBEC3A, GLP1R, BRCA2, ACHE, CA4, CRP, SMAD1, HMGB1, TRAF6, SOD2, RGS14, SLC9A3, FOXP3, PITX2, INS, ACACA, RECK, CXCL8, PREP, ATF2, ELP1, SREBF2, ESR2, BMP6, TGM1, SHC1, SNCA, ERBB3, ELF3, PRKCZ, WDR5, HAP1, HCAR2, TUBA1A, PRKCD, ACP1, RAC1, RETN, CNR2, CBR1, IGF2, GCGR, PDGFB, CALCA, CTRL, AIP, PIM1, COX5A, GHRL, CA14, RXRA, GABRB2, CBL, MET, TGFB2, MSN, CSNK2B, MAP2K2, RHOD, SPHK2, CA9, XDH, TIMP1, RNF2, NFKB1, MAP2K1, BDNF, LEP, BCL2L2, GPD1, VCAM1, EP300, SCG5, CCNB1, EIF6, EIF2AK3, RB1, ALB, RAF1, ESR1, PRKCA, MAP2K3, PIM2, GDPD5, LGALS3, SPHK1, SYK, GJA1, CA3, HSD17B1, PTPN1, KAT2B, CHAT, ELN, IDH2, PLIN1, SLC9A1, PIK3CA, H1-1, SLC39A4, CDK4, DNMT3B, IL1A, RNASE1, CA5B, FOS, FLT1, SIRT1, CCN2, CSF2, CCL11, BAK1, ADAMTS4, PLA2G1B, PEBP1, HES1, BID, TOP1, SLC39A1, CYP1A1, CHRM4, TIMP2, SLC2A2, PSMD9, MADD, CASP14, ERBB2, CHRNA4, IGF1, ZAP70, MAPK13, CGB5, MLH1, SLC40A1, MAP3K5, F2RL3, UBE3C, CDKN1B, STS, IPMK, KRT18, DFFA, UHRF1, FOXO1, P2RX4, CYP7A1, NR4A2, CHRNA9, CES1, NOS2, MAPK3, EPHA2, PLA2G2A, TBK1, CDKN3, PIK3CB, JAK2, PPP1R15A, FLG, NRP2, GRK1, XIAP, GCLC, MIF, CTNNB1, SRSF2, CSNK2A1, INSR, IDO1, MAPK1, KDR, SULT1A1, SLC2A1, HMOX1, MTHFR, GABPA, CCND1, FCGR1A, TEP1, RPS6KA3, SERPINE1, HRH1, THRA, MTOR, CAMKK2, IL17RA, GABRG2, ACP3, NR1H2, NR1I2, CES2, ID1, HTN1, RECQL, AHR, HRG, STAR, HTR4, ICAM1, XAF1, HSPB1, NME2, PLCG1, HSPA5, TFRC, NDUFS4, UGT1A10, LRPAP1, VDR, DRD5, TAS2R31, HOXD1, TLR4, PDE4A, MAP2K4, PDIA3, MANEA, RNASE2, EPAS1, TUG1, GSN, KLK1, PLIN5, IL13, CPT2, HNRNPA2B1, SELE, AKT1, BAZ2B, MGMT, IKBKE, APEX1, MAPK7, EPHA1, MPO, HTR1E, TP53, LRRK2, BCL2L1, ST3GAL3, ADORA3, CHUK, ARL6IP5, MS4A2, PCSK6, GUSB, IRF3, DNAH8, CSF1R, CA6, HSPG2, EHMT2, PGD, PRKAB1, MELTF, PAK1, KCNJ11, RASGRF2, IL5, PRKAA1, CYP19A1, CDH2, UGCG, FFAR1, CYP3A7, RPS6KB1, SLC10A2, BRCA1, CAT, SQLE, FAS, SLPI, MMP13, PRKCB, LTF, CCR5, CCL20, TGFB1, IL12B, FYN, CDK2, VIM, ANXA5, GADD45A, ARSH, CCL2, KLK2, CXCL5, SMAD7, HTN3, COMT, G3BP1, EIF4EBP1, CSF3, HDAC9, SETD2, PIK3CG, AGTR1, RUNX1T1, EGR1, NFE2L2, ODC1, BIRC5, CA5A, LYVE1, ALOX5AP, IRS2, CYP2E1, NOS3, PRKACA, ADRA2A, COIL, SRD5A2, ABCB1, SMAD3, MT-ND4, SLC2A5, CYP11A1, UGT1A1, APBB1, ADAMTS5, ATP5F1A, JUN, PRTN3, IVL, DIABLO, MAP3K1, RASA2, ME1, SLC22A7, NGF, PTGS1, G6PD, KIT, ERN1, HIF1A, CDH1, PTGES3, RARA, CAV1, PDX1, SP1, SELP, WIF1, CDC25B, CDK6, HBP1, VEGFA, PTPN7, PGF, SLC6A3, NEDD4L, ITPKA, CHRM3, CELA1, BACE1, HGF, RELA, BCL2L10, HSD11B1, TAT, PPIG, GFAP, PSEN1, BMI1, STAT1, CCL5, PNLIP, EZH2, GAPDH, AURKA, MAOA, ELANE, MPP1, ADRA2B, IFI27, ITPKB, JAK1, F3, SMAD2, JUP, CYCS, HSPA8, TYR, IGF1R, DPP4, DUSP3, TUBB2B, CDH5, EGFR, RGS4, ENG, MMP12, APP, OPRK1, TTR, ADAM10, CLEC4A, BRF2, XBP1, MCL1, PRKCE, PLD1, HTR3A, ABCG2, SLC30A1, MAP3K7, EZR, DYRK1A, UGT1A4, CASP9, PRKCH, CASP4, CFTR, STAT3, FUT4, DDIT3, GSK3B, CYP3A4, APAF1, PIK3R1, DFFB, EPX, PRKCQ, DRD1, CDH11, ALOX15, CDKN1A, RPSA, OLR1, CASP8, CD36, PPP1R12A, ITGB3, UBE2N, PPARA, ALOX5, SLC17A5, MYBPC3, SREBF1, THRB, PLAT, FZD10, SLC10A1, RARB, PTGER1, APOE, LCP2, PLAU, YWHAG, SOD1, TLR3, TNNI3, POLK, ACE2, FLT3, ENOX2, EFNA1, SLC16A1, PTK2B, LDLR, RHOB, APOB, HMGCR, CASP6, CA2, HSP90AA1, PTPN2, PCNA, CCL3, SLC2A7, PML, FUT7, CEBPA, SULT1A3, PRG2, ADM, DRD2, TAS2R39, PRKAA2, DDAH2, EEF1E1, CACNA1B, GALR3, CD4, GPR35, PIN1, REL, CYP1B1, ACAN, FGF2
